Paper: PMC3495052
Source: Rummagene, which extracts columns of genes from supplementary tables. Genes are given as human symbols even where the study used another organism, and not in the table's order.

Column: 1471-2350-13-83.nxml--Unnamed_0
Caption: CpG methylation status was assessed for regulatory regions of **1**  Overview of methylation levels in normals and primary tumorsGenes with detected hypermethylationBLUCASP8 - A1CASP8 - A2DCR2CDH1RASSF1ARASSF2Genes without detected hypermethylationAPCDAPK1NORE1A*P14P16TP73PTENRARBGlobal methylationLINE-1
Genes (10): CDKN2A, RARB, RASSF1, APC, DAPK1, PTEN, CDH1, TP73, RASSF2, ZMYND10
